Paper: PMC4698720
Gene lists read by software from the paper's tables and supplementary files (Rummagene). Names were converted to human gene symbols, whatever the organism studied; row order is not kept.

Column: srep18092.nxml--Analyte
Caption: inflammatory bowel disease (CD40 and ENA78), and Type 2 diabetes (IL13, MCSF, and RAGE) (**Table 5**)  Joint GWAS top SNPs/genes related to disease based on NHGRI catalog(based on NHGRI catalog)SERPINA6ACEABOAGTPARVGAPOA4APOEAPOHMBD2TJP2DDAH1FUT2FUT6FUT3CD40CD5LAFF3CFHPVRL2CST3CXCL5MCF2LWDR11AHSGGALNTL6PTPRN2GSTA1CCL16DHODHUBE2E2IL16MIR3169IL6RTAF1BGLRX3PLGSLC22A1CCL8CTNND2GFRA2CCL18CCR3CCL4L2MACROD2CCL23CDH6NRCAMAGERFSHRCELSR2ST8SIA3TFMIR4790UMODDHX8SCARA5RAMP1
Genes (26): ACE AGT CCL25 CD40 CD5L CFHR1 CRP CSF1 CXCL1 CXCL13 CXCL8 F7 FGF4 HP IL13 IL16 IL18 MMP7 SELE SERPINA1 TF TFF3 THPO TNC UMOD VCAM1

Column: srep18092.nxml--Gene
Genes (55): ABO ACE AFF3 AGER AGT AHSG APOA4 APOE APOH CCL16 CCL18 CCL23 CCL4L2 CCL8 CCR3 CD40 CD5L CDH6 CELSR2 CFH CST3 CTNND2 CXCL5 DDAH1 DHODH DHX8 FSHR FUT2 FUT3 FUT6 GALNTL6 GFRA2 GLRX3 GSTA1 IL16 IL6R MACROD2 MBD2 MCF2L NECTIN2 NRCAM PARVG PLG PTPRN2 RAMP1 SCARA5 SERPINA6 SLC22A1 ST8SIA3 TAF1B TF TJP2 UBE2E2 UMOD WDR11
